Paper: PMC7406785 (part 1 of 2)
Source: Rummagene, which extracts columns of genes from supplementary tables. Genes are given as human symbols even where the study used another organism, and not in the table's order.

Column: Table_7.XLSX-Additional_file_5-Unnamed_1
Caption: MHC-II and MHC-I molecules (i.e., HLA-DRB1, HLA-DQA1, DLA-DMA, DLA-DQA1, DLA-DRA, DLA-DOA, DLA-88, and DLA-79) (**Supplementary Table 7**)  Click here for additional data file
Genes (267): ABCA9, ABHD14A, ABI3, ABLIM1, ACSL4, ADGRF5, ADGRG6, ADORA3, AEN, AGPAT3, AIF1, AK8, ALOX5AP, AMDHD1, ANKRD49, ANXA5, AP2A2, APEX1, APLP2, ARG2, ARHGAP24, ARRDC1, ARRDC4, ATP5MC1, ATP6V0B, BCAR1, BCL11A, BIRC3, BMF, BRCA2, BTLA, C1QA, C5orf24, CA13, CALD1, CALML4, CAMK1, CASP7, CBFA2T3, CC2D1A, CCNG2, CCT5, CD2, CD274, CD38, CD83, CDCA7L, CFD, CHCT1, CHID1, CHMP4B, CLDN1, CLPTM1, COXFA4L3, CPQ, CREG1, CST3, CSTB, CTNNB1, CTSA, CTSD, CTSH, CTSS, CYBA, CYBB, CYCS, CYRIA, DAPK1, DDX60, DHRSX, DNAJA1, DNAJB1, DNAJB9, DUSP10, DUSP5, EBI3, ECRG4, EIF4A1, EMB, EMP3, FBP1, FCER1G, FDFT1, FGF9, FILIP1L, FKBP11, FOS, FSCN1, FTH1, FUCA1, GABARAPL2, GADD45B, GCA, GLRX, GNGT2, GPR65, GPX1, GPX2, GRK3, GRN, GSN, GUSB, HAVCR1, HEBP2, HECTD1, HMGN2, HMGN3, HSP90AA1, HSP90B1, IDO1, IFI30, IFIT2, IFNLR1, IGFLR1, IL18BP, IL1A, IL22RA2, IL4I1, IMPDH2, INHBA, IPO13, IRF4, ISG15, ISG20, JCHAIN, KIT, LCP1, LENG1, LGALS1, LGALS3, LGALS8, LMO4, LPAR3, LPAR6, LPCAT1, LPGAT1, LRRC46, LRRK1, LSR, LTA4H, LY96, M6PR, MACROH2A1, MANEA, MAP2, MAPKAPK2, MAPT, MBOAT7, MCUB, MEF2C, MGST3, MLH1, MMD, MNDA, MTMR4, MYL12B, NAGA, NAMPT, NDRG1, NEDD4, NFKB2, NFKBIZ, NINJ1, NOPCHAP1, NPC2, NUP98, P4HA2, PADI2, PAK1, PAM, PARP9, PCMT1, PCNT, PDCD1LG2, PDIK1L, PEPD, PKIB, PLBD1, PLD4, PLEK2, PLOD3, PPIB, PRDM1, PRDX1, PRDX4, PRDX6, PRKAR1A, PSMB5, PSMD14, PTGR1, PTGS1, RASAL2, RASGEF1B, RFTN1, RGS1, RGS10, RGS18, RNASEK, RPN2, RRAGD, RRBP1, RXFP1, S100A4, S100A6, SAMSN1, SAT1, SDC2, SDF2L1, SEC11C, SEC61B, SEMA7A, SERPINB6, SESN1, SH3BP1, SH3GL1, SHFL, SHTN1, SLAMF9, SLC20A1, SLC25A26, SLC25A4, SLC25A5, SLMAP, SNX10, SPI1, SPINT2, STING1, STOM, SUMF1, TARS2, TBC1D4, TCIRG1, TFF3, TIMP1, TKT, TM6SF1, TMC4, TMEM106C, TMEM109, TMEM139, TMEM176B, TMEM236, TMEM86A, TMSB10, TPP2, TRAPPC1, TSG101, TSPAN1, TSPO, TTC9C, TUBB2A, TYROBP, UBB, UBC, UGCG, UNC119, USP28, WARS2, WASL, WBP1L, WNT10B, XAF1, YIF1B, YWHAH, ZDHHC7, ZEB2, ZFAND5

Column: Table_5.XLSX-Feuil1-Unnamed_1
Caption: and the GSEA between cluster 1 and cluster 2 corresponding each to T cells (**Supplementary Table 5**)  Click here for additional data file
Genes (53): ABLIM1, ACTN1, ADGRG1, ANXA1, ARG2, ATOX1, CCL4, CCL5, CCL8, CD160, CD40LG, CD52, CTSD, CTSW, EMP3, FCER1G, GADD45B, GATA3, GZMA, GZMB, GZMK, HLF, HSPB1, ICOS, IFI30, IL2RG, ISG15, KLRG1, LGALS3, LMNA, LMO4, MLLT3, MYL12B, NCR3, PDLIM1, PLAC8, PSME2, RASGRP1, RCAN2, SAMSN1, SEPTIN11, SYTL3, TESPA1, TIAM1, TNFRSF18, TNFRSF25, TNFRSF4, TPPP, TRIB2, TSPO, UCHL1, WFDC2, ZNF683

Column: Table_4.XLSX-Feuil1-Unnamed_1
Caption: the CD36 molecule, the CD68 molecule and the lysosomal associated membrane protein 2 (LAMP2) (**Supplementary Table 4**)  Click here for additional data file
Genes (387): ABHD3, ABTB1, ACOT7, ACTN1, ADAM28, ADGRF5, ADGRG6, AGR2, AHNAK, AKAP4, ALAS1, AMDHD1, ANXA1, ANXA2, ANXA5, AOAH, APOC1, APOE, ARHGAP42, ARL6IP6, ARRDC1, ARRDC4, ASPM, ATAD2, ATG2A, ATG3, ATOSA, ATP1B1, ATP6V0A2, ATP6V0D1, ATP6V1A, ATP6V1B2, ATP6V1F, BAG2, BASP1, BAZ2B, BCL2A1, BCO2, BEX4, BHLHE40, BLVRB, BPI, BRCA2, BRF1, C1QA, C1QB, CA13, CALML4, CALU, CAPG, CAT, CAV2, CAVIN1, CCDC88A, CCL2, CCL23, CCL4, CCL5, CCND1, CCND2, CD163, CD1E, CD2, CD300H, CD300LF, CD36, CD38, CD5L, CD63, CD68, CD80, CD83, CD86, CD9, CDC20, CENPP, CFD, CFP, CHCT1, CHI3L1, CISH, CKB, CLDN1, CLEC12A, CLIC4, CLU, COXFA4L3, CREM, CSF2RB, CSRP1, CST3, CST6, CSTB, CSTF3, CTNNAL1, CTSA, CTSB, CTSC, CTSD, CTSH, CTSS, CXCL10, CXCL14, CXCL8, CXCR4, CYBA, CYBB, CYCS, CYRIA, DAAM1, DAB2, DAPK1, DDOST, DDX10, DERA, DGAT2, DHDH, DHRS4, DHRS7, DNASE2, DRAM2, DST, DUSP6, DUT, EHD4, EIF4A1, EMP3, EXOC4, EZH2, FABP5, FBLN2, FBXW7, FCER1G, FCGRT, FES, FGD2, FGF1, FKBP11, FMNL2, FN1, FNIP2, FOLH1, FOLR2, FOS, FRS3, FSTL1, FTH1, FTL, FUCA1, GADD45B, GGH, GNG11, GNGT2, GOLGA4, GOLGB1, GPAT3, GPNMB, GPR155, GPR171, GPX1, GPX2, GRINA, GRK3, GRN, GSAP, GSN, GTPBP4, HAVCR1, HEXB, HGF, HIGD1A, HIP1, HK3, HMGCR, HMGN2, HMOX1, HNMT, HPSE, HSPH1, ICAM1, IDNK, IFI30, IFI44L, IFT172, IL10, IL18, IL18BP, IL1RN, IL6ST, INSIG1, IRF4, IRF8, IRS2, ITM2C, JAG1, JAML, JCHAIN, KCNK6, KIT, KLRG1, KNL1, KRT19, KYNU, LACTB2, LAMP2, LCP1, LDLR, LGALS3, LGALS8, LGALSL, LIMA1, LMNA, LMTK2, LRPAP1, LRRK2, LSP1, LTA4H, LYZ, M6PR, MAN1A1, MAPK13, MAPKAPK2, MARCO, MATK, MCM7, MCUB, ME1, MEF2C, MITF, MMD, MMP12, MOB3B, MOSPD2, MRC1, MT1X, MT2A, MX1, MX2, MYBPH, MYLIP, NAGA, NAPSA, NBAS, NFE2, NFKBIA, NIBAN1, NPC2, NR4A1, NSMCE4A, NUP133, NUP160, NUPR1, NUS1, OAS1, OAZ3, ODF2, PARP3, PCK2, PCNT, PDCD1LG2, PDK4, PDLIM1, PDXK, PEPD, PFKFB2, PFKFB3, PHACTR1, PHF10, PIM1, PLA2G10, PLBD1, PLD3, PLD4, PLIN2, PLXNA1, POC1A, POLA2, PPIB, PRKX, PRSS57, PSCA, PSTK, PSTPIP2, PTBP1, PTGR1, RABAC1, RAP2A, RBM47, RBP4, REL, RGL1, RGS1, RGS10, RGS18, RNASE6, RNASEK, RND3, RNPEP, RPS6KA4, RRAGD, RTN3, RUNX3, S100A4, S100A8, SAT1, SCEL, SCPEP1, SDC2, SDF2L1, SELPLG, SEMA7A, SERPINA1, SERPINB1, SERPINB10, SERPINB8, SESN1, SFTPC, SGPL1, SHTN1, SLAMF9, SLC20A1, SLC25A26, SLC30A1, SLC37A1, SLC38A1, SLC39A14, SMPDL3A, SOS2, SPCS3, SPG21, SPNS1, SPOPL, SRI, STING1, STK38L, STMN1, STOM, SULF2, SYNE2, TBC1D4, TBXAS1, TCIRG1, TDG, TENT5A, TFF1, TFF3, THUMPD3, TIAM1, TIMP1, TJP2, TKT, TLE3, TMEM144, TMEM17, TMEM236, TMEM37, TMEM86A, TMSB10, TNFRSF13B, TNFRSF6B, TNFSF13, TNFSF13B, TRAF3IP3, TRAPPC1, TREM1, TREM2, TSC22D1, TSKS, TSPAN8, TUBB2A, TXNRD1, TYROBP, UBA7, UBB, UBE2C, UGCG, UNC93B1, UVRAG, VCAN, VEGFC, VIM, VPS29, WASL, WFDC2, ZEB2, ZFP36, ZYX

Column: Table_3.xlsx-Feuil1-Unnamed_5
Caption: DEGs in each cluster compared to all others. All DEGs are reported in the **Supplementary Table 3**  Click here for additional data file
Genes (428): A2M, ABHD14A, ACSF2, ADAM28, ADAM9, ADGRE1, ADGRF5, ADGRG1, ADGRG6, ADIPOR2, AGR2, AIF1, AIF1L, AKR1A1, ALAS1, ALCAM, ALOX5, ALOX5AP, AMDHD1, ANGPTL4, ANXA1, ANXA2, ANXA4, ANXA5, AOAH, AP1S2, AP2S1, APLP2, APOC1, APOE, ARFGAP3, ARHGEF3, ARL6IP6, ARRDC4, ATOX1, ATP2B1, ATP5MC1, ATP6AP1, ATP6V0D1, ATP6V1A, ATP6V1B2, ATP6V1F, BAG2, BASP1, BATF3, BAZ2B, BEX4, BLVRB, BPI, BPIFB1, C19orf38, C1QA, C1QC, C5AR1, CA13, CALML4, CASP4, CAST, CAT, CCDC88A, CCL3, CCL4, CCL5, CCNG2, CD160, CD163, CD2, CD36, CD38, CD3D, CD3E, CD3G, CD63, CD68, CD69, CD7, CD83, CD86, CD8A, CD9, CDCA7L, CDKN1A, CEMIP2, CFD, CFP, CHCT1, CHRNE, CIAO2A, CLCA1, CLDN1, CLEC2D, CLU, COXFA4L3, CREG1, CREM, CSF2RB, CSF3R, CST3, CST6, CSTB, CTNNAL1, CTNNB1, CTSA, CTSB, CTSC, CTSD, CTSH, CTSS, CTSW, CXCL10, CYBA, CYBB, CYCS, CYP51A1, CYSTM1, DAB2, DAPK1, DDX60, DGAT2, DHDH, DHRS4, DHRS7, DNAJB1, DNAJB13, DNASE2, DPCD, DPYSL2, DRAM2, DST, DUSP1, DUSP4, DUSP6, DUT, DYNLL1, EHD4, EIF4A1, ENPP2, ETS1, EZR, FADS1, FAM3D, FCER1G, FCGRT, FES, FGD2, FGF1, FGF10, FHL3, FKBP11, FN1, FNIP2, FOLH1, FOLR2, FOS, FSTL1, FTH1, FUCA1, FXYD1, FXYD3, FXYD6, GATA3, GBP5, GGH, GLRX, GLUL, GPAT3, GPD1, GPNMB, GPR171, GPX1, GPX2, GRAMD2B, GRAP2, GRINA, GRN, GSN, GSTM3, GSTP1, GUSB, GZMA, GZMB, GZMK, H2AC20, HCK, HDLBP, HEXB, HIP1, HK3, HMGN2, HMOX1, HNMT, HPSE, HSD17B12, HSP90B1, HSPB1, HSPH1, HVCN1, ICAM1, IFI30, IL10, IL15, IL18, IL18BP, IL1RN, IL2RB, INSIG1, IRF1, IRF8, IRS2, ISG15, ISG20, ITK, JAML, JCHAIN, KLF11, KLRG1, KMO, KTN1, KYNU, LACTB2, LAMP2, LCK, LDHB, LGALS3, LGALS8, LGALS9, LGALSL, LIMA1, LIPA, LMAN2, LMNA, LPAR3, LRMDA, LRPAP1, LTB, LY86, LY96, LYZ, M6PR, MACROH2A1, MAMDC2, MAN1A1, MAPK13, MARCO, MAST2, MBOAT7, ME1, MGST1, MGST3, MITF, MOSPD2, MT1X, MT2A, MTX2, MYBPC2, MYL12B, MYLIP, NAMPT, NANS, NAXE, NCF4, NCR3, NENF, NFE2L2, NFKBIA, NINJ1, NPC2, NPL, NQO2, NRP2, NUPR1, OAS1, OAS2, OAZ3, OCIAD2, P4HA1, PCBD2, PCK2, PDCD1LG2, PDK4, PDLIM1, PDLIM4, PDPN, PDXK, PECAM1, PEMT, PEPD, PERP, PFKFB2, PFKFB3, PHF10, PIM1, PIP, PLA2G10, PLA2G15, PLA2G7, PLAC8, PLBD1, PLD3, PLD4, PLIN2, POLA2, PPARG, PRDX1, PRDX4, PRDX6, PRXL2B, PSCA, PSIP1, PSMB5, PSME2, PSTPIP2, PTGR1, PTH2, RAB20, RBM47, RDH16, RETN, RFTN1, RGS10, RGS18, RGS2, RHOH, RIPPLY1, RNASEH2B, RNASEK, RND3, RPN2, RRBP1, RTN3, RUNX2, S100A12, S100A4, S100A8, S100P, SAT1, SAT2, SCGB1A1, SCPEP1, SDC2, SDC4, SEC61A1, SEC61B, SERPINA1, SERPINB10, SERPINB6, SERPINB8, SFTPC, SFTPD, SH2D1A, SH2D2A, SH3GL1, SHTN1, SKAP1, SLC16A11, SLC20A1, SLC25A5, SLC30A1, SLC37A2, SLC46A3, SLC7A7, SLC9A9, SMPDL3A, SNTB1, SNX10, SNX2, SNX3, SNX8, SPA17, SPI1, SPINT2, SPOCK2, SPP1, SRI, SSU72, STING1, STMN1, STOM, SULT1A1, SUMF1, SYNE2, SYTL1, TAPBPL, TBXAS1, TCF4, TCF7L2, TCIRG1, TENT5A, TFF1, TFF2, TFF3, TFRC, TGFBI, THY1, TIAM1, TLR2, TMED5, TMEM106C, TMEM37, TMEM86A, TNFRSF25, TNFSF13, TNFSF13B, TRAT1, TREM1, TRIB1, TSC22D1, TSPAN13, TSPAN8, TSPO, TSTD1, TUBA1B, TUBB2A, TYROBP, UCHL1, UNC93B1, UROD, VPS29, VTA1, WFDC2, WIPI1, WNT10B, YIF1B, ZDHHC7, ZFAND2A, ZNF385A, ZNF683, ZYX

Column: Table_3.xlsx-Feuil1-Unnamed_10
Caption: DEGs in each cluster compared to all others. All DEGs are reported in the **Supplementary Table 3**  Click here for additional data file
Genes (398): ABLIM1, ACSL4, ADAM28, ADAM9, ADGRF5, ADGRG6, ADIPOR2, AIF1, AIF1L, AKR1A1, ALAS1, ALCAM, ALOX5AP, ANGPTL4, ANXA1, ANXA2, ANXA5, AOAH, AP1S2, AP2S1, APLP2, APOE, ARFGAP3, ARG2, ARL6IP6, ARMC12, ARRDC4, ATOX1, ATP2B1, ATP5MC1, ATP6AP1, ATP6V0B, ATP6V0D1, ATP6V1A, ATP6V1B2, ATP6V1F, B3GNT7, BAG2, BATF3, BAZ2B, BEX4, BLVRB, BPI, C19orf38, C1QA, C1QB, C5AR1, CA13, CALML4, CALU, CAMK1, CASP4, CASP7, CAST, CAT, CCDC88A, CCNG1, CD163, CD2, CD36, CD38, CD3D, CD3E, CD3G, CD52, CD5L, CD63, CD68, CD7, CD74, CD83, CD86, CD9, CD96, CDKN1A, CEMIP2, CFD, CFP, CHRNE, CIAO2A, CLCA1, CLDN1, CLEC2D, CLU, COXFA4L3, CREG1, CREM, CSF2RB, CSF3R, CST3, CSTB, CTLA4, CTNNAL1, CTNNB1, CTSA, CTSB, CTSC, CTSD, CTSH, CTSS, CXCL8, CYBA, CYBB, CYSTM1, DAB2, DAPK1, DDX60, DES, DGAT2, DHDH, DHRS4, DHRS7, DNAJB13, DNASE2, DRAM2, DST, DUSP1, DUSP6, DUT, DYNLL1, EMP3, ENO2, ENPP2, ETS1, EZR, FABP5, FADS1, FAM3D, FCER1G, FCGRT, FDFT1, FGF1, FGF10, FKBP11, FOLH1, FOLR2, FOS, FSTL1, FTH1, FUCA1, FXYD1, FXYD6, GADD45A, GATA3, GGH, GLRX, GLUL, GOLGA4, GPAT3, GPD1, GPNMB, GPR171, GPX1, GPX2, GRAMD2B, GRAP2, GRINA, GRN, GSN, GSPT2, GSTM3, GSTP1, GUSB, GZMB, HCK, HCST, HDLBP, HEXB, HK3, HLF, HMGN2, HMOX1, HNMT, HPSE, HSD17B12, HSP90B1, HSPB1, HSPH1, ICAM1, IFI30, IL10, IL15, IL18, IL1RN, IRF1, IRF4, IRF8, IRS2, ISG20, ITGB7, ITK, ITM2C, JAML, JCHAIN, KLF11, KMO, KTN1, KYNU, LACTB2, LAMP2, LCK, LCP1, LDHB, LGALS8, LGALSL, LIMA1, LIPA, LMAN2, LMO4, LPAR3, LRMDA, LRPAP1, LTB, LY96, LYZ, MACROH2A1, MAMDC2, MAN1A1, MANBA, MAPK13, MARCO, MAST2, ME1, MGST1, MGST3, MITF, MLLT3, MNDA, MOSPD2, MT2A, MUC5B, MYBPC2, MYLIP, NAMPT, NANS, NAXE, NCF4, NENF, NFE2L2, NFKBIA, NIBAN1, NLRP1, NPC2, NPL, NQO2, NUCB2, NUPR1, NUS1, OAS2, OAZ3, OCIAD2, P4HA1, PCBD2, PDCD1LG2, PDK4, PDXK, PECAM1, PEMT, PEPD, PERP, PFKFB2, PFKFB3, PGP, PHF10, PIM1, PIP, PLA2G7, PLAC8, PLBD1, PLD3, PLD4, POLA2, PPP1R15A, PPP1R16B, PRDX1, PRDX6, PRXL2B, PSCA, PSMB5, PSTPIP2, PTGR1, RAB20, RAB9A, RABAC1, RALGDS, RASAL2, RASGRP1, RBM47, RCAN2, RDH16, RETN, RGS1, RGS10, RGS18, RIPPLY1, RNASEK, RND3, RORA, RTN3, RUNX2, RUNX3, S100A12, S100A16, S100A4, S100A6, S100A8, S100P, SAMSN1, SAT1, SAT2, SBK2, SCGB1A1, SCPEP1, SDC4, SEC61A1, SEC61B, SEPTIN11, SERPINA1, SERPINB10, SERPINB8, SFTPC, SFTPD, SGK1, SH2D1A, SH2D2A, SHTN1, SKAP1, SLC16A11, SLC30A1, SLC33A2, SLC46A3, SLC7A7, SMPDL3A, SNX10, SNX2, SNX3, SNX8, SP110, SP140, SPA17, SPI1, SPNS1, SPOCK2, SPP1, SQLE, SSU72, STING1, STMN1, STOM, SULT1A1, SUMF1, SYTL3, TARM1, TBX20, TBXAS1, TCF4, TCF7L2, TCIRG1, TENT5A, TESPA1, TFF1, TFF2, TFF3, TFRC, TLR2, TMEM106C, TMEM37, TMEM86A, TNFRSF18, TNFRSF25, TNFRSF4, TNFSF13, TNFSF13B, TOX, TRAT1, TREM1, TRIB1, TRIB2, TRIM25, TSC22D1, TSPAN13, TSPAN8, TSTD1, TUBA1B, TUBB2A, TUBB4B, TYROBP, UROD, VIM, VTA1, WFDC2, WNT10B, XAF1, YIF1B, ZAP70, ZEB2, ZFAND2A, ZNF385A

Column: Table_3.xlsx-Feuil1-Unnamed_15
Caption: DEGs in each cluster compared to all others. All DEGs are reported in the **Supplementary Table 3**  Click here for additional data file
Genes (300): ABI3, ACSF2, ADAP2, ADGRG6, ADIPOR2, AGR2, AHNAK, AIF1, AIF1L, AKAP4, ALCAM, ANGPTL4, AP1S2, ARHGAP42, ARRDC1, ARRDC4, ASPM, ATG2A, ATOSA, ATP2B1, ATP6V1A, ATP6V1B2, BATF3, BCL11A, BCO2, BLVRB, BPIFB1, BRCA2, BRF1, C5AR1, CALML4, CALU, CAMTA1, CAPG, CARD9, CASP7, CAV2, CCDC88A, CCL5, CCNG2, CD163, CD36, CD40LG, CD5L, CD63, CD80, CD86, CDC123, CDKN1A, CENPP, CEP128, CHI3L1, CHRNE, CLCA1, CLDN1, CLPTM1, CMA1, CNTROB, CREM, CSF2RA, CSF2RB, CSF3R, CST6, CSTF3, CTNNAL1, CTNNB1, CTSB, CXCL8, CYBA, DAB2, DAPK1, DDIT3, DDX10, DDX60, DERA, DGAT2, DHRS7, DMD, DPYSL2, DST, EHHADH, EMB, ENPP2, ETS1, EXOC4, EZR, FAM3D, FBXW7, FGD2, FMNL2, FNIP2, FRS3, FSTL1, FXYD3, GADD45B, GATA3, GGH, GLUL, GNG11, GOLGB1, GPNMB, GPR155, GPR171, GPX2, GRINA, GSAP, GSTM3, GZMK, H2AC20, HAVCR1, HEXB, HGF, HK3, HMGCR, HPSE, HSPB1, HSPH1, HYAL1, IFT172, IL15, IL18, IL2RB, IL6ST, INSIG1, IRF4, ISG15, ISG20, ITK, ITM2C, JAML, JCHAIN, KCNK6, KLF11, KLRG1, KMO, KNL1, KRT19, KYNU, LCK, LGALS3, LGALS8, LGALS9, LIMCH1, LIPA, LMNA, LRMDA, LRPAP1, LRRK2, LSP1, LYZ, MAMDC2, MANBA, MARCO, MBOAT7, MCM7, MEF2C, MGST1, MID1, MITF, MOB3B, MOSPD2, MT1X, MUC5B, MX1, MX2, MYBPH, MYLIP, NAXE, NIBAN1, NLRP1, NSMCE4A, NUCB2, NUP133, NUP160, NUS1, OCIAD2, ODF2, P2RX4, P4HA2, PARP3, PCNT, PDCD1LG2, PDK4, PDXK, PECAM1, PERP, PFKFB3, PGP, PIP, PLA2G10, PLA2G15, PLA2G7, PLAAT3, PLAC8, PLD4, PLOD3, PLXNA1, PPARG, PPIB, PRDX4, PSCA, PSTK, PTDSS1, PTH2, RABAC1, RAP2A, RBM47, RBP4, RDH16, RGL1, RIPPLY1, RNASEK, RNPEP, RPS6KA4, RRAGC, S100A12, S100A4, S100A8, SCARF1, SCEL, SCPEP1, SDC2, SDF2L1, SEC11C, SEC61A1, SERPINB1, SERPINB10, SERPINB8, SESN1, SGK1, SGPL1, SHTN1, SLC20A1, SLC30A1, SLC35E2B, SLC37A1, SLC37A2, SLC38A1, SLC39A14, SLC46A3, SMPDL3A, SNX8, SPA17, SPI1, SPNS1, SPOPL, SREBF1, SRI, STING1, STK38L, STX2, SUCNR1, SULF2, SVIL, SYNE2, SYNJ1, TBCE, TCF7L2, TCIRG1, TDG, TESPA1, TFF1, TFF2, TFF3, THUMPD3, THY1, TIAM1, TJP2, TLE3, TLR2, TMEM17, TMEM86A, TMT1A, TNFAIP3, TNFRSF18, TNFRSF25, TNFRSF6B, TOB1, TRAFD1, TRAT1, TRIM25, TSC22D1, TSKS, TUBB2A, TUBB4B, UBA7, UBB, UBE2C, UGCG, UROD, UVRAG, VEGFC, VIM, VPS29, WFDC2, WNT10B, ZAP70, ZEB2, ZNF683, ZYX

Column: Table_3.xlsx-Feuil1-Unnamed_20
Caption: DEGs in each cluster compared to all others. All DEGs are reported in the **Supplementary Table 3**  Click here for additional data file
Genes (521): A2M, ABCC4, ABHD14A, ABHD3, ABI3, ABLIM1, ABTB1, ACP5, ACSF2, ACSL4, ACTN1, ADAM28, ADGRF5, ADGRG6, ADIPOR2, AGR2, AHNAK, AIF1, AKR1A1, ALAS1, ALCAM, ALOX5, ALOX5AP, ANGPTL4, ANP32B, ANXA1, ANXA2, ANXA5, AOAH, AP1S2, AP2S1, APOC1, APOE, ARFGAP3, ARL6IP6, ARRDC4, ARSA, ATOSA, ATOX1, ATP2B1, ATP6AP1, ATP6V0B, ATP6V0D1, ATP6V1A, ATP6V1B2, ATP6V1F, BAG2, BATF3, BAZ2B, BCAP31, BCAS4, BEX3, BHLHE40, BIRC3, BLVRB, BPI, C19orf38, C1QA, C1QC, C5AR1, C7orf57, CALML4, CALU, CAMK1, CAPG, CASP3, CASP4, CASP7, CAST, CAT, CCDC88A, CCL3, CCL4, CCL5, CCND2, CCNG2, CCR5, CCT5, CD163, CD2, CD36, CD38, CD3D, CD3E, CD3G, CD52, CD63, CD68, CD69, CD7, CD74, CD80, CD83, CD86, CD9, CD96, CDC123, CDC50A, CDKN1A, CFP, CHCT1, CHRNE, CIAO2A, CISH, CLCA1, CLDN1, CLDN7, CLEC2D, CLPTM1, CLU, CMA1, COMTD1, COXFA4L3, CREG1, CREM, CRYAB, CSF2RA, CSF2RB, CSF3R, CSRP2, CST3, CST6, CSTB, CTNNAL1, CTNNB1, CTSA, CTSB, CTSC, CTSD, CTSH, CTSS, CTSW, CXCL10, CXCL8, CYBA, CYBB, DAB2, DAPK1, DDOST, DDX60, DEPP1, DGAT2, DHDH, DHRS4, DHRS7, DNAJA1, DNAJB1, DNAJB13, DNASE2, DNMT1, DPCD, DPYSL2, DRAM2, DST, DUSP1, DUSP5, DUSP6, EEA1, EFNB1, EHD4, EIF4A1, ELF3, EMB, EMP3, ENPP2, ETS1, EXOC4, FADS1, FAM114A1, FBP1, FBXO34, FBXO6, FCER1G, FCGRT, FDFT1, FDPS, FES, FGF1, FGF10, FHL3, FN1, FOLH1, FOLR2, FOS, FSTL1, FTH1, FUCA1, FUS, FXYD1, FXYD3, GADD45A, GADD45B, GALK1, GATA3, GGH, GIMAP4, GLRX, GMNN, GNAS, GNGT2, GOLGA4, GOLGB1, GOT1, GPNMB, GPR171, GPX2, GRINA, GRN, GSAP, GSG1L, GSN, GSTM3, GSTP1, GUSB, GZMB, GZMK, HCK, HDLBP, HERPUD1, HEXB, HEY1, HIP1, HK3, HMGB2, HMGCR, HMGN2, HMGN3, HMOX1, HPSE, HSD17B12, HSP90AA1, HSP90B1, HSPA5, HSPB1, HSPH1, HYAL1, ICAM1, IDNK, IFI30, IFI44L, IFIT2, IL10, IL15, IL18, IL18BP, IL1RN, IL2RB, INSIG1, IRF1, IRF4, IRF8, IRS2, ISG15, ISG20, ITGB7, ITK, ITM2C, JAML, JARID2, JCHAIN, JPT1, KIT, KLF11, KLF5, KLRG1, KMO, KRT19, KTN1, KYNU, LACTB2, LAG3, LAMP2, LCK, LCP1, LDHB, LDLR, LGALS1, LGALS3, LGALS8, LGALS9, LGALSL, LIMA1, LIPA, LMAN2, LMNA, LPAR3, LPAR6, LRMDA, LRPAP1, LSP1, LSR, LTA4H, LTB, LY96, LYZ, M6PR, MACROH2A1, MAMDC2, MAN1A1, MANBA, MAPKAPK2, MARCO, MAST2, MBOAT7, MCM7, MCUB, MGLL, MGST1, MGST3, MITF, MMD, MNDA, MOSPD2, MT1X, MT2A, MTX2, MUC20, MX2, MYBPC2, MYL12B, NAGA, NBAS, NCF4, NDRG2, NEU1, NFE2L2, NFKBIA, NIBAN1, NINJ1, NLRP1, NPC2, NPL, NQO2, NRP2, NUS1, OAS1, OAS2, OAZ3, OCIAD2, P4HA1, PADI2, PCK2, PCMT1, PDCD1LG2, PDE4B, PDK4, PDLIM1, PDPN, PDXK, PEBP4, PEMT, PEPD, PERP, PFKFB3, PHF10, PIM1, PIP, PLA2G10, PLAC8, PLBD1, PLD3, PLD4, PLIN2, PLOD3, POLA2, PPARG, PPIB, PPP1R15A, PRDX4, PRXL2B, PSCA, PSMC2, PSMD1, PSMD14, PSME2, PSTPIP2, PTBP1, PTGS1, PTH2, RAB20, RACGAP1, RAN, RAP2A, RASGEF1B, RBM47, RBP4, RDH16, RFTN1, RGS1, RGS10, RGS18, RGS2, RHOH, RNASEH2B, RNASEK, RNPEP, RPN2, RRAGC, RRAGD, RRBP1, RTN3, RUNX3, S100A12, S100A4, S100A8, S100P, SAMSN1, SAT1, SAT2, SCD, SCEL, SCGB1A1, SCPEP1, SDC1, SDC2, SEC11C, SEC14L4, SEC61A1, SELENOS, SELPLG, SEPTIN11, SERPINA1, SERPINB10, SERPINB8, SESN1, SGK1, SH3BP1, SH3YL1, SHTN1, SIX1, SKAP1, SLC20A1, SLC25A26, SLC25A5, SLC30A1, SLC37A2, SLC39A10, SLC46A3, SLC7A7, SLMAP, SMC4, SMPDL3A, SNX10, SNX2, SNX8, SPA17, SPATS2, SPCS3, SPI1, SPNS1, SPOCK2, SPP1, SQLE, SSB, STING1, STMN1, STOM, STXBP6, SUZ12, SYNJ1, TAPBPL, TBXAS1, TCF7L2, TCIRG1, TCP1, TDG, TENT5A, TESPA1, TFF1, TFF3, TFRC, THY1, TIAM1, TIMP1, TKT, TLE3, TLR2, TMED5, TMEM109, TMEM37, TMEM86A, TMSB10, TMT1A, TNFAIP3, TNFRSF18, TNFRSF25, TNFSF13, TNFSF13B, TOX, TPPP, TRAF3IP3, TRAFD1, TRAT1, TRIB1, TRIM25, TRPV2, TSC22D1, TSPAN1, TSPO, TSTD1, TUBA1B, TUBB2A, TYROBP, UBB, UCP2, UNC119, UNC93B1, VIM, VPS29, VTA1, WFDC2, WNT10B, XAF1, YIF1B, ZDHHC7, ZEB2, ZFAND2A, ZFP36, ZNF385A, ZNF683, ZYX

Column: Table_3.xlsx-Feuil1-Unnamed_25
Caption: DEGs in each cluster compared to all others. All DEGs are reported in the **Supplementary Table 3**  Click here for additional data file
Genes (233): ABLIM1, ABTB1, ADAM9, AGR2, AIF1L, AKR1A1, ALAS1, ANXA2, AP2S1, APLP2, APOC1, ARFGAP3, ATP2B1, ATP5MC1, ATP6AP1, ATP6V1B2, ATP6V1F, B3GNT7, BCAP31, BCAS4, BIRC3, BLVRB, C19orf38, C1QA, CALML4, CALU, CCL4, CD209, CD36, CD3D, CD52, CD5L, CD63, CD68, CD69, CD7, CD9, CD96, CDKN1A, CHCT1, CHRNE, CIAO2A, CISH, CLCA1, CLDN1, CLN8, CLU, CMA1, COXFA4L3, CREG1, CSF2RA, CSF3R, CST6, CSTB, CTSA, CTSB, CTSD, CTSH, CTSS, CYBA, CYBB, CYCS, CYSTM1, DERA, DGAT2, DHRS4, DHRS7, DNAJB13, DNASE2, DRAM2, DUSP6, DYNLL1, ETS1, EZR, FAM3D, FBXO6, FCGRT, FDFT1, FDPS, FOLR2, FTH1, FTL, FUCA1, FUOM, GABARAPL2, GADD45A, GATA3, GLRX, GOLGA4, GPAT3, GPD1, GPNMB, GPX1, GPX2, GRAMD2B, GRN, GSTM3, GUSB, GZMB, GZMK, HEXB, HMOX1, HPSE, HSPB1, HSPH1, IDNK, IL15, IL1RN, IL2RB, IRF1, ITGB7, ITK, JAML, JCHAIN, LAMP2, LCK, LCP1, LDLR, LGALS1, LGALS3, LGALSL, LIMA1, LIPA, LRMDA, LRPAP1, LTB, LYZ, M6PR, MARCO, ME1, MGST1, MGST3, MITF, MOSPD2, MT1X, MT2A, MUC5B, NAGA, NENF, NFKBIA, NIBAN1, NINJ1, NPC2, NUPR1, PDE4B, PDLIM1, PDPN, PDXK, PEPD, PERP, PHACTR1, PIM1, PIP, PLA2G7, PLD3, PLIN2, POC1A, POLA2, PRDX1, PRDX4, PRXL2B, PTBP1, PTGR1, RABAC1, RBM47, RBP4, RDH16, RFTN1, RGS10, RGS18, RGS2, RIPPLY1, RNASEH2B, RNASEK, RORA, RRAGD, RRBP1, RUNX2, S100A12, S100P, SAT1, SBK2, SCD, SCGB1A1, SCPEP1, SDC2, SEC61B, SERPINA1, SERPINB8, SFTPC, SGK1, SLC11A1, SLC16A11, SLC20A1, SLC30A1, SLC37A2, SLC39A14, SLC46A3, SLPI, SMPDL3A, SNX3, SNX8, SPCS3, SPP1, SREBF1, STING1, STMN1, STOM, TAPBPL, TCF4, TFF1, TFF2, TFF3, TFRC, THY1, TLE3, TMED5, TMEM106C, TMSB10, TMT1A, TNFRSF18, TNFSF13, TOX, TRAT1, TSPO, TSTD1, TUBA1B, TXNRD1, TYROBP, UNC119, WFDC2, ZFAND2A, ZFP36
